Paper: PMC4940590
Source: Rummagene, which extracts columns of genes from supplementary tables. Genes are given as human symbols even where the study used another organism, and not in the table's order.

Column: iort-87-42.nxml--Gruen
Caption: BM and 31% for HA and 1 (20% for BM and 25% for HA) (**Table 1**)  Percentage BMD changes (g/cm2) from the postoperative scans in BM and HA Taperloc stems. The upper half shows the bone remodelling rates per month, and the lower shows the total 5-year reductionzone2- to 5-year monthly remodeling rate (%)G1G2G3G4G5G6G75-year total reduction (%)
Genes (6): BAG6, CLIC1, GPANK1, MSH5, C6orf47, PRB3
